Gene lists read by software from the paper's tables and supplementary files (Rummagene). Names were converted to human gene symbols, whatever the organism studied; row order is not kept.

Genes (231): ABCA2, ABHD17B, ABITRAM, ABL1, ABO, AGPAT2, AIF1L, AJM1, AK1, ALAD, ALG2, ANAPC2, ANP32B, AOPEP, ARPC5L, ARRDC1, ASB6, ATP6V1G1, AUH, B3GALT9, BBLN, BRD3, BRD3OS, BSPRY, C9orf152, C9orf43, C9orf78, C9orf85, CACFD1, CAMSAP1, CARNMT1, CCDC110, CCDC183, CDC26, CDK9, CEP78, CMPK1, COQ4, CORO2A, CTNNAL1, CYSRT1, DDX31, DIPK1B, DIRAS2, DNAJC25, DNM1, DOLK, DOLPP1, DPH7, DPM2, DYNC2I2, ECPAS, EDF1, EEIG1, EHMT1, ENDOG, ENTPD2, ENTPD8, ENTR1, EPB41L4B, EPHX4, ERICH5, ERP44, EXD3, EXOSC2, FAM120A, FAM120AOS, FBXW2, FBXW5, FKBP15, FKTN, FNBP1, FPGS, FUBP3, FXN, GAPVD1, GKAP1, GLE1, GNAQ, GOLGA1, GOLGA2, GPR107, GTF3C4, GTF3C5, HDHD3, HSDL2, IDNK, IER5L, INIP, INPP5E, INSIG1, INVS, ISCA1, LRRC8A, LRSAM1, MAN1B1, MAPKAP1, MED22, MED27, MESP1, MIGA2, MRPL41, MRPL50, MRPS2, MRRF, MSANTD3, NAA35, NACC2, NANS, NCBP1, NCS1, NDOR1, NDUFA8, NELFB, NIBAN2, NIPSNAP3A, NOL8, NOXA1, NPDC1, NRARP, NSMF, NTMT1, NUP188, NUP214, ODF2, OXGR1, PABIR1, PAXX, PDCL, PHF19, PHPT1, PIP5KL1, PKN3, PMPCA, POLE3, POMT1, PPP1R26, PPP6C, PRPF4, PSMB7, PSMD5, PTAR1, PTBP3, PTGES, PTGES2, PTGR1, PTPA, PTPDC1, PTPN3, QNG1, RAB14, RABEPK, RABGAP1, RABL6, RAD23B, RALGDS, RALGPS1, RAPGEF1, RBM18, RC3H2, REXO4, RFK, RGS3, RMI1, RNF183, RNF208, RXRA, SAPCD2, SCAI, SEC61B, SET, SETX, SH3GLB2, SLC27A4, SLC2A8, SLC31A1, SLC35D2, SLC44A1, SLC71A2, SMC5, SNAPC4, SPTLC1, SPTSSB, SSNA1, ST6GALNAC4, STRBP, STX17, STXBP1, SURF1, SURF2, SURF4, SURF6, SWI5, TGFBR1, TMEM141, TMEM203, TMEM245, TMEM250, TMEM38B, TOR1A, TOR1B, TOR2A, TPRN, TRAF2, TRIM32, TRMO, TRUB2, TSC1, TTF1, TUBB4B, TUT7, TXN, UBAC1, UBQLN1, UCK1, UGCG, URM1, USP20, VAV2, WDR5, XPA, ZBTB43, ZBTB6, ZDHHC12, ZER1, ZFAND5, ZMYND19, ZNF189, ZNF510, ZNF782, ZNF79
Column: 13062_2025_598_MOESM2_ESM.xlsx-Table_S9-clst_39

Genes (75): ADCK5, AGO2, ARHGAP39, ARTN, BOP1, C20orf204, C8orf33, C8orf82, CBLC, CHRAC1, COMMD5, CPSF1, CYC1, DGAT1, EEF1D, EPPK1, EXOSC4, FBXL6, FOXH1, GFUS, GLI4, GPAA1, GPR12, GPT, GRINA, GSDMD, HGH1, HSF1, IQANK1, KIFC2, KLK6, LRRC14, LYNX1-SLURP2, MAF1, MROH1, MROH6, NAPRT, NRBP2, OPLAH, PLEC, PPP1R16A, PSCA, PTK2, PTP4A3, PUF60, PYCR3, RECQL4, RHPN1, RPL8, SACK1H, SCRIB, SHARPIN, SLC33A2, SLC39A4, SLC45A4, SLC52A2, THEM6, TIGD5, TONSL, TOP1MT, TRAPPC9, TSNARE1, VPS28, ZC3H3, ZFP41, ZFTRAF1, ZNF16, ZNF250, ZNF251, ZNF34, ZNF517, ZNF623, ZNF696, ZNF7, ZNF707
Column: 13062_2025_598_MOESM2_ESM.xlsx-Table_S9-clst_40

Genes (93): AASDH, ADD1, ARAP2, BLOC1S4, CENPC, CHIC2, COX18, CPLX1, CTBP1, DCK, DGKQ, DHX15, EXOC1, FAM193A, FAM53A, FBXL5, G3BP2, GAK, GNPDA2, GRK4, GRPEL1, GRSF1, GUF1, HAUS3, HTT, IDUA, LCORL, LETM1, LIAS, LRPAP1, LYAR, MAEA, MED28, MRFAP1, MRFAP1L1, MTHFD2L, MXD4, MYL5, NELFA, NIPAL1, NOA1, NOP14, NSD2, NUP54, OCIAD1, OCIAD2, PACRGL, PAICS, PCGF3, PDE6B, PDS5A, PIGG, POLR2B, PPAT, QDPR, RAB28, RBM47, RCHY1, RFC1, RNF4, SCARB2, SDAD1, SDHAF4, SEPSECS, SLAIN2, SLBP, SLC30A9, SLC75A1, SMIM14, SMIM20, SRP72, STBD1, TADA2B, TAPT1, TBC1D19, THAP6, TMEM128, TMEM129, TMEM175, TMEM33, TNIP2, UBA6, UBE2K, UGDH, USO1, UTP3, WDR1, ZBED11, ZBTB49, ZNF141, ZNF595, ZNF718, ZNF721
Column: 13062_2025_598_MOESM2_ESM.xlsx-Table_S9-clst_41

Genes (81): ABRAXAS2, ACADSB, ACTR1A, ARL3, ATE1, AVPI1, BCCIP, BLOC1S2, BNIP3, BUB3, C10orf88, CA9, CCDC186, COX15, COXFA4L2, CTBP2, CUEDC2, CUTC, CWF19L1, DCLRE1A, DENND10, DPCD, ECHS1, EDRF1, EEF1AKMT2, EXOSC1, FAM204A, FAM24B, FBXL15, FBXW4, FRAT2, FUOM, GBF1, GLRX3, GOT1, GSTO2, HIF1AN, HPS1, IKZF5, LDB1, LHPP, LZTS2, MCMBP, MMS19, MRPL43, NFKB2, NHLRC2, NOLC1, NSMCE4A, PDCD11, PDLIM1, PI4K2A, POLL, PPP2R2D, PPRC1, PRDX3, PSTK, RPP30, RRP12, SEC23IP, SFR1, SFXN2, SFXN4, SHTN1, SLC68A1, SMNDC1, SPAG4, SUFU, TIAL1, TRIM8, TRUB1, TWNK, UBTD1, UROS, VTI1A, WBP1L, WDR11, ZDHHC16, ZDHHC6, ZNF511, ZRANB1
Column: 13062_2025_598_MOESM2_ESM.xlsx-Table_S9-clst_42

Genes (63): AURKC, C19orf18, CHMP2A, ERVK3-1, MZF1, TRAPPC2B, TRIM28, UBE2M, VN1R1, ZBTB45, ZFP28, ZIK1, ZNF132, ZNF134, ZNF135, ZNF17, ZNF175, ZNF211, ZNF256, ZNF264, ZNF274, ZNF304, ZNF324, ZNF324B, ZNF329, ZNF416, ZNF417, ZNF418, ZNF419, ZNF446, ZNF460, ZNF470, ZNF471, ZNF530, ZNF543, ZNF544, ZNF547, ZNF548, ZNF549, ZNF550, ZNF551, ZNF552, ZNF582, ZNF583, ZNF584, ZNF586, ZNF587, ZNF587B, ZNF606, ZNF667, ZNF671, ZNF749, ZNF772, ZNF773, ZNF776, ZNF8, ZNF805, ZNF814, ZNF835, ZNF837, ZSCAN1, ZSCAN18, ZSCAN22
Column: 13062_2025_598_MOESM2_ESM.xlsx-Table_S9-clst_43

Genes (116): ABHD4, ACOT2, ACTR10, AHSA1, ALDH6A1, ALKBH1, AP4S1, AP5M1, APEX1, ARF6, ATP6V1D, BRMS1L, C14orf119, CCNB1IP1, CDC50B, CFL2, CGRRF1, CHD8, CHURC1, CNIH1, COQ6, DAD1, DCAF4, DCAF5, DHRS4, DHRS4L2, DHRS7, DMAC2L, DNAAF2, DNAL1, EAPP, EIF2B2, EIF2S1, EMC9, ERG28, ERH, EXD2, EXOC5, FAM177A1, FBXO33, FCF1, FKBP3, FNTB, FUT8, G2E3, GEMIN2, GMFB, GMPR2, GPHN, GSTZ1, HAUS4, HNRNPC, HOMEZ, ISCA2, JKAMP, L2HGDH, MAPK1IP1L, MAX, MBIP, MED6, METTL17, METTL3, MNAT1, MRPL52, NAA30, NEDD8, NGDN, NRL, NUBPL, NUMB, OSGEP, OXA1L, PARP2, PCNX1, PCNX4, PIGH, PIP4P1, PNMA1, PNP, PPM1A, PPP2R5E, PRMT5, PSEN1, PSMA3, PSMB5, PSMC6, RAB2B, RAD51B, RBM23, RDH11, REM2, RIOX1, RTRAF, SCFD1, SLC38A6, SLC39A9, SNAPC1, SNX6, SOCS4, SPTSSA, SRP54, STRN3, STYX, SUPT16H, SYNJ2BP, THTPA, TIMM9, TINF2, TMED10, TMX1, TOX4, TRMT5, TTC5, VTI1B, WDR89, ZFYVE26
Column: 13062_2025_598_MOESM2_ESM.xlsx-Table_S9-clst_44

Genes (63): ANKRD27, CAPNS1, CEBPG, CEP89, COX6B1, DMKN, ETV2, FAAP24, GARRE1, GPATCH1, GPI, LIN37, LSM14A, LSR, NUDT19, PDCD2L, PDCD5, PEPD, POLR2I, PSENEN, RBM42, RGS9BP, RHPN2, SDHAF1, SLC7A9, TACR2, TBCB, THAP8, TMEM147, U2AF1L4, UBA2, URI1, ZFP14, ZFP30, ZFP82, ZNF181, ZNF260, ZNF302, ZNF345, ZNF382, ZNF383, ZNF420, ZNF461, ZNF507, ZNF527, ZNF529, ZNF565, ZNF566, ZNF567, ZNF568, ZNF569, ZNF570, ZNF571, ZNF573, ZNF585A, ZNF585B, ZNF599, ZNF607, ZNF790, ZNF793, ZNF829, ZNF850, ZNF875
Column: 13062_2025_598_MOESM2_ESM.xlsx-Table_S9-clst_45

Genes (192): AAGAB, ABHD17C, ADPGK, AEN, AFG2B, ANP32A, AP4E1, AQR, ARHGAP26, ARIH1, ARPIN, ARPP19, ASB7, ATOSA, AVEN, BCL2L10, BLOC1S6, BTBD1, C15orf40, C15orf61, C15orf62, CCDC32, CCNDBP1, CDAN1, CHP1, CHST14, CIAO2A, CIB1, CLK3, CLN6, CLPX, COMMD4, COPS2, CSK, CSNK1G1, CTDSPL2, CYFIP1, DENND4A, DIS3L, DNAJA4, DNAJC17, DPH6, DPP8, DTWD1, DUT, EDC3, EFL1, EHD4, EID1, EIF2AK4, EIF3J, EMC4, EMC7, ETFA, FAH, FAM174B, FAM219B, FBXO22, FEM1B, GAL, GALK2, GANC, GGT6, GOLM2, GTF2A2, HACD3, HAUS2, HDDC3, HERC1, HMG20A, HYKK, IMP3, INAFM2, INO80, INTS14, IREB2, IVD, KATNBL1, LCMT2, LEO1, LINS1, LPCAT4, LRRC28, LRRC57, MAN2C1, MAP2K1, MAP2K5, MAPDA, MEIS2, MESD, MFAP1, MINDY2, MORF4L1, MPI, MRPL46, MRPS11, MTFMT, MTHFS, MTMR10, MYO1E, MYO5C, MYO9A, NDUFAF1, NGRN, NMB, NPTN, NR2E3, NSMCE3, OAZ2, PAK6, PARP16, PARP6, PDCD7, PDIA3, PGBD4, PIAS1, PIGB, PIGBOS1, PKM, PML, POLR2M, PPCDC, PPIB, PPIP5K1, PSMA4, PTPN9, RAB11A, RAMAC, RCN2, RHOV, RMDN3, RPAP1, RPP25, RPS17, RPUSD2, RSL24D1, RTF1, SCAMP2, SCAPER, SEC11A, SECISBP2L, SELENOS, SENP8, SIN3A, SKIC8, SMAD3, SMAD6, SNAP23, SNAPC5, SNRPA1, SNUPN, SNX1, SNX33, SORD, SPG11, SPG21, SPINT1, SRP14, STOML1, THAP10, TIPIN, TLN2, TM2D3, TMED3, TMEM62, TMEM87A, TMOD3, TRIP4, TRPM7, TSLIG3B, TSPAN3, TUBGCP4, TUBGCP5, UACA, UBE2Q2, UBL7, UBR1, ULK3, USP3, USP8, VPS13C, VPS18, VPS33B, VPS39, WHAMM, ZFAND6, ZFYVE19, ZNF106, ZNF280D, ZNF592, ZNF609, ZSCAN29
Column: 13062_2025_598_MOESM2_ESM.xlsx-Table_S9-clst_46

Genes (56): APIP, ARFIP2, ARL14EP, BET1L, BTBD10, C11orf58, CD151, CD81, CHID1, COPB1, CRACR2B, CYP2R1, DEAF1, EIF3M, EIF4G2, ELP4, EPS8L2, FAR1, FBXO3, GATD1, GTF2H1, HPS5, HRAS, IMMP1L, LDHA, MOB2, MRPL23, NAP1L4, NUP98, PDHX, PGAP2, PHRF1, PNPLA2, PRMT3, PSMD13, PTDSS2, RASSF7, RCN1, RIC8A, RNH1, RRAS2, RRP8, SAAL1, SERGEF, SIGIRR, SIRT3, SLC25A22, SPTY2D1, TAF10, TALDO1, TIMM10B, TOLLIP, TSG101, TSSC4, UEVLD, ZDHHC13
Column: 13062_2025_598_MOESM2_ESM.xlsx-Table_S9-clst_47

Genes (59): ALG5, CCDC122, CDADC1, COG3, COG6, DHRS12, EEF1AKMT1, ESD, EXOSC8, FNDC3A, GPALPP1, GTF2F2, GTF3A, HMGB1, ITM2B, KBTBD6, KBTBD7, KPNA3, LNX2, MED4, MICU2, MIPEP, MRPL57, MRPS31, MTIF3, MTMR6, MTRF1, N4BP2L1, N4BP2L2, NAA16, NEK3, NHLRC3, NUDT15, NUFIP1, NUP58, PAN3, PDS5B, POLR1D, POMP, RCBTB1, RFXAP, RNASEH2B, RNF6, SAP18, SERP2, SPRYD7, SUCLA2, SUGT1, TDRD3, TRIM13, UBL3, UFM1, USP12, USPL1, VPS36, WBP4, XPO4, ZDHHC20, ZMYM5
Column: 13062_2025_598_MOESM2_ESM.xlsx-Table_S9-clst_48

Genes (25): ATPSCKMT, BRD9, BRIX1, C5orf22, CCDC127, CCT5, CEP72, CLPTM1L, DAP, DNAJC21, EXOC3, FASTKD3, GOLPH3, ICE1, MARCHF6, MED10, MTRR, NSUN2, OTULIN, SDHA, SRD5A1, SUB1, TARS1, TENT4A, ZNF622
Column: 13062_2025_598_MOESM2_ESM.xlsx-Table_S9-clst_49

Genes (49): ARHGEF18, C1orf210, CAMSAP3, CD320, CLDN3, CLDN4, CLDN7, CLPP, CRB3, CTXN1, DUS3L, ELAVL1, EPCAM, ESRP1, EVI5L, GPR108, GTF2F1, HDGFL2, HSPB1, KDF1, KHSRP, LAD1, LONP1, MAP2K7, MCOLN1, MLLT1, OVOL2, PEX11G, PNPLA6, PRR36, PRSS8, PSPN, RAB11B, RANBP3, S100A14, SAFB, SAFB2, SAXO5, SH2D3A, SLC25A23, SNAPC2, STXBP2, TIMM44, TRIP10, VMAC, WFDC2, XAB2, ZNF358, ZNF414
Column: 13062_2025_598_MOESM2_ESM.xlsx-Table_S9-clst_50

Genes (88): ARMC1, ATAD2, ATP6V1C1, ATP6V1H, AZIN1, C8orf76, CHCHD7, CHMP4C, COPS5, COX6C, CPNE3, CRABP2, CYRIB, DCAF13, DECR1, DERL1, DSCC1, EBAG9, EFR3A, EIF3E, EIF3H, ELOC, EMC2, ENY2, FAM91A1, FZD6, INTS8, LACTB2, LAPTM4B, LYPLA1, MAL2, MED30, MRPL13, MRPL15, MRPS28, MTBP, MTDH, MTERF3, MTFR1, NBN, NDUFAF6, NDUFB9, NSMCE2, NTAQ1, NUDCD1, OSGIN2, OTUD6B, OXR1, PABPC1, PABPC3, PEX2, PHF20L1, PLEKHF2, POLR2K, PTDSS1, RAB2A, RAD21, RIDA, RMDN1, RNF139, RNF19A, RRM2B, SGK3, SNTB1, SPAG1, SQLE, STK3, TAF2, TATDN1, TBC1D31, TMEM65, TMEM68, TMEM70, TPD52, TRAM1, TYW2, UBE2W, UBR5, UTP23, VIRMA, VPS13B, WASHC5, WWP1, YTHDF3, YWHAZ, ZFAND1, ZHX1, ZNF706
Column: 13062_2025_598_MOESM2_ESM.xlsx-Table_S9-clst_51

Genes (79): ABCE1, ABHD18, ADH5, AGA, AIMP1, ANAPC10, AP1AR, ARFIP1, ARLN, C4orf33, CASP3, CASP6, CDKN2AIP, CEP44, CFAP97, CISD2, CLCN3, COMMD8, COPS4, DCTD, DNAJB14, EIF4E, ELF2, ELMOD2, ENOPH1, EXOSC9, FBXO8, FRG1, GALNT7, GAR1, GATB, GSTCD, HADH, HELQ, HPF1, HSD17B11, INTS12, LAMTOR3, LARP1B, LARP7, LSM6, MAP9, METAP1, MFSD8, MMAA, MRPL1, MRPS18C, MSMO1, NAA15, NAF1, NOAZFP, OSTC, PGRMC2, PLA2G12A, PLRG1, PPA2, PRIMPOL, PRMT9, RAB33B, RAP1GDS1, RWDD4, SCLT1, SCOC, SEC24B, SLC10A7, SLC25A4, SMAD1, SMARCA5, SPCS3, TIFA, TMA16, TMEM184C, TMEM192, TRAM1L1, TRAPPC11, TRMT10A, UBE2D3, UFSP2, USP38
Column: 13062_2025_598_MOESM2_ESM.xlsx-Table_S9-clst_52

Genes (32): ATP6V1E1, BCL2L13, C22orf39, CRKL, DGCR2, DGCR6L, ESS2, GNB1L, HIRA, KLHL22, LZTR1, MAPK1, MED15, MRPL40, PEX26, PI4KA, PPIL2, RANBP1, RHBDD3, RTN4R, SDF2L1, SLC25A1, SNAP29, THAP7, TMEM191B, TRMT2A, TXNRD2, UBE2L3, UFD1, YDJC, YPEL1, ZNF74
Column: 13062_2025_598_MOESM2_ESM.xlsx-Table_S9-clst_53

Genes (57): ABCF3, ACAP2, ACTL6A, ALG3, AP2M1, ATP13A3, BDH1, CEP19, DCUN1D1, DLG1, DNAJB11, DNAJC19, DVL3, EEF1AKMT4, EIF2B5, EIF4A2, FAM131A, FBXO45, FYTTD1, KLHL24, LRCH3, LSG1, MAGEF1, MAP3K13, MCCC1, MISO1, MRPL47, MYNN, NCBP2, NCBP2AS2, NDUFB5, OPA1, PAK2, PARL, PCYT1A, PDCD10, PIGX, PIGZ, PLAAT1, POLR2H, PPP1R2, PSMD2, RFC4, RNF168, RPL39L, SENP2, SENP5, SLC51A, TBCCD1, TMEM41A, TMEM44, UBXN7, VPS8, WDR53, YEATS2, ZDHHC19, ZNF639
Column: 13062_2025_598_MOESM2_ESM.xlsx-Table_S9-clst_54

Genes (57): AK3, APTX, BAG1, CAAP1, CCDC107, CCDC171, CDC37L1, CHMP5, CLTA, CNTLN, CREB3, DCAF12, DCTN3, DENND4C, DMAC1, DNAJA1, EXOSC3, GRHPR, HAUS6, IFT74, KDM4C, KLHL9, LURAP1L, MLLT3, MTAP, NDUFB6, NFIB, NFX1, NUDT2, PLAA, PLGRKT, PLPP6, PSIP1, PUM3, RANBP6, RCL1, RIC1, RLN1, RLN2, RPP25L, RRAGA, SIGMAR1, SLC1A1, SMU1, SNAPC3, SPATA6L, STOML2, TOMM5, TOPORS, TTC39B, TUSC1, TZMP1, UBAP1, UHRF2, ZCCHC7, ZDHHC21, ZNG1A
Column: 13062_2025_598_MOESM2_ESM.xlsx-Table_S9-clst_55

Genes (40): ACAA2, ARK2N, ATP5F1A, ATP8B1, ATP9B, C18orf32, CTDP1, CXXC1, CYB5A, DYM, ELAC1, HSBP1L1, IER3IP1, KDSR, LMAN1, MBD1, MBD2, MEX3C, NARS1, NEDD4L, PIAS2, PIGN, POLI, PTGR3, RBFA, RELCH, RPL17, SMAD2, SMAD4, SOCS6, TIMM21, TMX3, TSHZ1, TXNL1, TXNL4A, VPS4B, WDR7, ZNF236, ZNF407, ZNF532
Column: 13062_2025_598_MOESM2_ESM.xlsx-Table_S9-clst_56

Genes (19): CDK5R2, CEP15, CHGA, CHGB, ELAVL3, FBLL1, NPPB, NTSR2, PHF21B, RTBDN, RUNDC3A, SCG3, SYP, TMEM145, TMEM151A, TMEM198, UNC13A, VGF, XKR7
Column: 13062_2025_598_MOESM2_ESM.xlsx-Table_S9-clst_57

Genes (15): BCAT1, DUSP4, DUSP6, ETV4, ETV5, FAM178B, LEMD1, LYPD1, LYPD6B, OBP2B, SIGLEC15, SPRY1, SPRY2, SPRY4, TMEM100
Column: 13062_2025_598_MOESM2_ESM.xlsx-Table_S9-clst_58

Genes (24): ARC, ATF3, BTG2, DUSP1, DUSP2, DUSP5, EGR1, EGR3, FOS, FOSB, GADD45A, HBA1, HBA2, HBB, IER2, JUN, JUNB, KLF6, NR4A1, NR4A3, PPP1R15A, RHOB, SOCS3, ZFP36
Column: 13062_2025_598_MOESM2_ESM.xlsx-Table_S9-clst_59

Genes (18): ASH2L, BAG4, BRF2, DDHD2, ERLIN2, FNTA, GOLGA7, LETM2, LSM1, NSD3, PLPBP, PLPP5, POLB, RNF170, SMIM19, THAP1, TM2D2, VDAC3
Column: 13062_2025_598_MOESM2_ESM.xlsx-Table_S9-clst_60

Genes (42): AP1M2, ATG4D, CARM1, CCDC159, CDC37, DNM2, DNMT1, ECSIT, EIF3G, ELOF1, FBXL12, ILF3, KEAP1, KRI1, MRPL4, NDUFA7, P2RY11, PIN1, PPAN, PRKCSH, QTRT1, RAVER1, SLC44A2, SMARCA4, SWSAP1, TIMM29, TMED1, TMEM205, TYK2, UBL5, YIPF2, ZGLP1, ZNF121, ZNF266, ZNF317, ZNF426, ZNF558, ZNF559, ZNF561, ZNF562, ZNF653, ZNF846
Column: 13062_2025_598_MOESM2_ESM.xlsx-Table_S9-clst_61

Genes (25): ZNF100, ZNF101, ZNF14, ZNF253, ZNF257, ZNF429, ZNF43, ZNF430, ZNF431, ZNF492, ZNF493, ZNF506, ZNF626, ZNF66, ZNF681, ZNF682, ZNF708, ZNF714, ZNF726, ZNF737, ZNF738, ZNF85, ZNF90, ZNF93, ZNF98
Column: 13062_2025_598_MOESM2_ESM.xlsx-Table_S9-clst_62

Genes (16): CEP76, CHMP1B, METTL4, MIMS1, MYL12A, MYL12B, NAPG, PPP4R1, PSMG2, PTPN2, RAB12, RNMT, SEH1L, TGIF1, USP14, VAPA
Column: 13062_2025_598_MOESM2_ESM.xlsx-Table_S9-clst_63

Genes (53): ADISSP, ANKEF1, AP5S1, ATRN, C20orf96, CDS2, CENPB, CRLS1, CRNKL1, CSNK2A1, CST3, DDRGK1, DSTN, DTD1, FAM110A, FASTKD5, FKBP1A, FKBP1C, IDH3B, ITPA, LZTS3, MGME1, MKKS, MRPS26, NAA20, NDUFAF5, NOP56, NRSN2, NSFL1C, NXT1, PANK2, PCED1A, POLR3F, PSMF1, PTPRA, RBBP9, RBCK1, RNF24, SHLD1, SLX4IP, SNRPB, SNRPB2, SNX5, SOX12, STK35, TBC1D20, TMEM230, TRMT6, UBOX5, VPS16, XRN2, ZCCHC3, ZNF343
Column: 13062_2025_598_MOESM2_ESM.xlsx-Table_S9-clst_64

Genes (13): C18orf21, CELF4, ELP2, INO80C, RNF138, RPRD1A, SLC39A6, TPGS2, TRAPPC8, ZNF24, ZNF396, ZNF397, ZSCAN30
Column: 13062_2025_598_MOESM2_ESM.xlsx-Table_S9-clst_65

Genes (39): EMC10, LENG1, TFPT, ZNF160, ZNF28, ZNF320, ZNF347, ZNF350, ZNF415, ZNF432, ZNF468, ZNF480, ZNF525, ZNF528, ZNF577, ZNF578, ZNF600, ZNF610, ZNF611, ZNF613, ZNF614, ZNF615, ZNF616, ZNF649, ZNF665, ZNF677, ZNF701, ZNF761, ZNF765, ZNF766, ZNF808, ZNF813, ZNF816, ZNF83, ZNF836, ZNF841, ZNF845, ZNF880, ZNF888
Column: 13062_2025_598_MOESM2_ESM.xlsx-Table_S9-clst_66

Genes (13): CAND1, CCT2, CNOT2, CPSF6, FRS2, LEMD3, LLPH, MDM2, NUP107, RAB3IP, SAXO6, SLC35E3, YEATS4
Column: 13062_2025_598_MOESM2_ESM.xlsx-Table_S9-clst_67

Genes (12): PCDHB10, PCDHB11, PCDHB12, PCDHB13, PCDHB14, PCDHB16, PCDHB2, PCDHB5, PCDHB6, PCDHB7, PCDHB8, PCDHB9
Column: 13062_2025_598_MOESM2_ESM.xlsx-Table_S9-clst_68

Genes (61): FEZF2, H1-1, H1-2, H1-3, H1-4, H1-5, H2AC11, H2AC12, H2AC13, H2AC14, H2AC16, H2AC17, H2AC18, H2AC19, H2AC20, H2AC21, H2AC25, H2AC4, H2AC6, H2AC8, H2BC10, H2BC11, H2BC12, H2BC12L, H2BC13, H2BC14, H2BC15, H2BC17, H2BC18, H2BC21, H2BC26, H2BC3, H2BC4, H2BC5, H2BC6, H2BC7, H2BC8, H2BC9, H3C1, H3C10, H3C11, H3C12, H3C13, H3C2, H3C3, H3C6, H3C7, H3C8, H4C1, H4C11, H4C12, H4C13, H4C14, H4C2, H4C3, H4C4, H4C5, H4C6, H4C8, H4C9, OR2B6
Column: 13062_2025_598_MOESM2_ESM.xlsx-Table_S9-clst_69

Genes (9): MT1A, MT1E, MT1F, MT1G, MT1H, MT1HL1, MT1M, MT1X, MT2A
Column: 13062_2025_598_MOESM2_ESM.xlsx-Table_S9-clst_70

Paper: PMC11753169 (part 12 of 12)
